Gene lists read by software from the paper's tables and supplementary files (Rummagene). Names were converted to human gene symbols, whatever the organism studied; row order is not kept.

Genes (14): SUPT20H, C3, BBS9, C2, C6, C4A, NUCLEOLIN, C12orf57, POLR3H, TBL1XR1, C5, C9, C7, PLAC8
Column: NPh_007_045004_SD001.docx-1-Control
Caption: Click here for additional data file

Paper: PMC7569470
